Paper: PMC10927567 (part 5 of 5)
Gene lists read by software from the paper's tables and supplementary files (Rummagene). Names were converted to human gene symbols, whatever the organism studied; row order is not kept.

Column: 41592_2024_2181_MOESM4_ESM.xlsx-Dataset_10-Unnamed_6
Genes (2031): CTNNA1, RBM17, SSRP1, CTNNA2, RPL15, CSE1L, RPL35, AFF4, SRSF11, RPL11, ALDOA, CNN3, YIPF3, XRN1, KPNA2, PPP6R3, ARHGAP12, LTA4H, RPS27A, PANK4, TMEM87A, EGFR, TPT1, PPP1R12A, TUBA1C, ITGA5, S100A8, HDLBP, TNRC6B, ZFR, PTTG1IP, NFAT5, RRM2, EIF4A1, PCNP, KPNA3, SH3BGRL3, MAT2A, HSPA9, PRPSAP1, CDC37, ADNP, DSG2, CHORDC1, SEH1L, NUP50, ZYX, ATP2A2, RPS11, CAMK2D, LGALS3BP, RBM12B, CPOX, RPL10A, DBNL, EPHB2, SPATS2, SREK1, BLM, EIF3G, ERO1A, C1QBP, MT1E, CTBP2, GPI, KIF20A, RBM15, HECTD1, UIMC1, HNRNPH1, SMC4, ALKBH5, AGPS, ZNF664, RTF1, SLC16A1, NSA2, LRRC47, CAPN1, NOP14, LETM1, CAPZA1, SIN3A, WDR75, TMPO, SEC24C, NAA10, EML2, FKBP4, TWF2, ACSF3, SFN, DDR1, SRP72, HK1, RTCB, ITGB1, TKFC, CCT2, PRDX4, B3GAT3, POLR1C, IDE, SMNDC1, FLNB, HLA-A, FLVCR1, DIMT1, RFC2, SPATS2L, TIGAR, MDN1, STK3, MSH2, DNTTIP2, MRPS9, PDLIM5, PCID2, PRRC2B, LDLR, UTP25, NT5E, ABCC1, DDX21, RUVBL1, AIMP2, ABCE1, GTF2F2, CCAR1, SNRNP27, RPL12, CDK12, PHPT1, PRPF31, CCDC124, PRDX1, CHD2, EXOSC2, NUP160, VAPA, PDIA3, POLR1E, SLC7A11, RO60, RPL5, UTP15, SYPL1, RUVBL2, MYO6, SPINT2, SART3, COX4I1, BTRC, AKAP12, PGM2, UQCRC1, LDHB, DDX1, MYO1C, POR, ELP2, PSMA2, WARS1, LDHA, TMX1, CNOT2, GYS1, ZFAND1, CAD, MCMBP, TRIM47, MAN1A2, PNN, ACTL6A, S100A7, MTREX, SUMO2, MED1, EIF3M, RDH11, RPS21, OGA, TOP2A, USP14, CSPG4, DNAJC2, BAZ1B, RPS25, LHPP, DDX55, ISYNA1, SPRYD7, NLE1, APMAP, CBX5, NCSTN, LONP1, SCRN1, SF3A3, WTAP, PATL1, TM9SF3, ANKHD1, NUP214, DCK, IPO9, LUC7L2, AATF, SDF2, IMMT, CARS1, MRPL13, CTTN, TPX2, RPL7, RPTOR, ERCC3, ERBB2, CEBPZ, TRIP6, ALDOC, ACSL3, CMPK1, TSPYL2, NCKAP1, AEBP2, RBM5, AP2B1, LARP4B, MAP4, FIP1L1, ESD, SERPINB9, RSF1, DBT, CKB, RPL9, USP19, CDCA7L, NUP37, TBC1D15, PACC1, CCT6A, RALY, PSMB3, MTPAP, CLPX, SPEN, CLDND1, BPTF, CD9, WDR18, PPL, TRIO, CUTC, PDIA4, PRPF6, DHX38, SLC19A1, UNC45A, GTF3C4, TRAP1, GGCT, DDX5, ACO1, PLD3, RBM14, ACLY, RBM6, HNRNPLL, SF3A1, SDAD1, MRPL14, ACIN1, ARHGDIA, ATP6V1B2, EPB41, LIMD1, P4HB, DNAJC7, PCBP1, NOL10, IPO7, KDM2A, NPM3, PAFAH1B1, NCEH1, XPO5, ANXA11, ANLN, SRP54, ZNF280C, MBNL1, PTGFRN, GPD2, ALCAM, SRPK1, SUMO1, HBS1L, DDX23, NHLRC2, RALA, RBM3, ZRANB2, SBSN, SAP30BP, TPR, ATIC, PHF5A, YTHDC2, MPHOSPH10, TUBB4B, SRSF8, PAK4, PPP2R1A, GTF2E2, STAT1, RPS3A, GNL3L, POGLUT1, CYB5R3, KAT7, RPL21, CADM4, EIF4B, TJP1, PWP2, RNF149, TARS1, POLDIP3, PPP4R2, CUL4B, MDH2, MACF1, PLXNB2, SBNO1, CDC50A, ANP32B, HSP90AB1, RPL10, GDI2, TMEM131, GCN1, H1-2, ADRM1, TK1, PES1, EHBP1L1, SERBP1, RPL34, ESF1, ADAM15, MRPL24, ANAPC1, SERPINB3, RBM10, UBXN4, FLNA, TOP2B, CTSZ, CHERP, WDR77, ATP5F1A, RAB8A, AGO2, ANXA4, GPR107, HNRNPD, ALDH18A1, RAB1A, TOMM40, OTUB1, MLLT10, PTPRG, RPL14, HSPD1, SLC39A7, MYDGF, UBAP2L, LSM12, API5, TARDBP, HPSE, SDHA, PELO, MRPL43, LMNA, USP15, PSMB5, TIAL1, PHB1, FTH1, PHIP, TAF15, COPA, ECPAS, WNK1, GPC1, PIK3R2, RPN2, POLD3, WDR6, SMARCA4, SEC31A, IARS1, PSAT1, RPL30, RPL23, AIP, UTP3, ERAL1, GSR, STAT3, FSCN1, RPL13, CEMIP2, ZKSCAN1, MIA3, ANXA7, SNRPD3, RIF1, SUN1, CCDC25, PLOD1, NOSIP, HACL2, PFN2, TDRD3, RPL24, ANP32E, TUBA1A, CCDC47, CPM, PRKACB, CEP170, PGD, CMAS, CD59, PRRC2C, MRPS5, PEPD, EEA1, UBE2O, CDH1, GANAB, TIAM1, ATG16L1, BZW2, EPPK1, ATP6V1A, ESYT1, TRMT10C, PSPC1, YTHDF2, CWC22, QSOX2, CANX, ARPC1B, PYCR1, SUB1, SSBP1, EIF4G1, FKBP8, PTRH2, NCOA5, RANBP3, EPRS1, ELP1, PCYOX1L, KPRP, PABPC4, SNW1, BTF3, EIF5B, CTNNB1, ELL, SRSF5, RPL27, FUBP3, TIMELESS, GDF15, EIF4ENIF1, UMPS, TMEM43, EIF3I, PARP1, SF3B1, JMJD6, CAPZA2, ACACA, PAIP1, ZNF638, KLHL18, HADHA, RPS23, AIFM1, SRC, PTK7, CDK13, TRA2B, RAB21, MCM2, NUP85, ATG9A, PDCD6IP, EIF2A, CCNK, YES1, DDX19A, SNRPE, GPATCH1, MCM5, PTK2, NUP153, OFD1, GSN, SENP3, INTS12, DIDO1, DKK1, PLS1, DPF2, RPL18A, SUPT5H, CNOT1, GRN, SDHB, RCC2, NQO1, CFL1, CDK1, AP2M1, ANXA5, MAP2K3, BOLA2, CNOT12, BOD1L1, VCL, MYO1B, RAB7A, RANGAP1, ANKMY2, RBMX, HELZ, TXNRD1, DDOST, PSMD2, IGSF3, GBE1, AAMP, COL1A1, HDGFL2, TXN, AKAP8, ANXA6, MSN, ITPR3, ZC3H13, PLCG2, LRRC59, KLHDC4, STIP1, SETD1A, DDX46, UBTF, CTCF, ZSCAN30, TIA1, KIF2A, NOLC1, LARP7, TBCB, EXOSC4, EAF1, MAGEB2, SURF6, ARFGAP3, CCDC86, ANXA1, BLVRB, PRKAR2B, SUSD2, GPX1, TENT4B, POP1, EIF6, HERC5, NDC1, DCAF8, CSRP1, TCERG1, PFKP, LRRFIP1, UTP4, KDM3B, PPP1CA, ATP6AP1, PARP4, PRPS1, DOCK7, GOLIM4, RANBP1, MSH6, SAE1, FKBP10, STAU1, DHX9, NUP133, MTAP, DIAPH1, BRIX1, AGL, DNMBP, PLEC, PPA1, SLC20A2, NOC2L, DDX49, PPFIBP1, PPP1CC, SLC29A1, TNRC6A, LUC7L, TOP3A, TGOLN2, EPS8L2, PABPN1, TRMT1, SLC25A5, XRCC4, YARS1, DGKA, SMARCC1, ASPH, SF3B4, SLC43A3, DCAF7, RPSA, RRBP1, SLC2A1, LMNB1, GRSF1, NSUN5, H3C15, PUM2, MAP1B, SDF4, SACK1D, ACO2, NOTCH2, PPID, ZNF512, UBR5, EPHB4, TCF25, EIF5, GPATCH4, RPS27, HDGF, XRCC6, MT1X, FARS2, PSMA4, ZNF326, PDS5B, POLR2B, ETF1, NSRP1, NPLOC4, PRPF8, GIT1, RPS7, CSDE1, POLR2A, EXOSC7, DENR, RPL7L1, PPP5C, PTGES3, PSMD1, RPRD2, RBM47, NCBP1, EDC3, ALDH9A1, SDC4, MTERF4, UTP14A, CSRP2, TRAFD1, ZC3H15, KPNB1, ITGB5, IGF2BP3, CENPF, SEC63, HSP90B1, METAP1, LAMB1, RPL27A, PURA, SUPT6H, ADAM9, APEH, FAM111A, MCM7, NOM1, HNRNPUL1, SEC24B, GDA, OSBPL3, ASCC3, DCAF11, ILF2, NIFK, NOP16, ZMYM3, RNF214, HNRNPH2, EEF1D, PTPN1, GEMIN5, SRRM2, RYBP, MTA2, UQCRC2, RAN, HSPH1, LAMA5, IGF2R, YPEL5, ATP1B1, BSG, FHL2, ZC3H18, CSTF2T, KMT2A, RAB13, KCMF1, INSR, POLRMT, SERPINB6, EEF2, ROCK2, RPL7A, RPS17, NRDC, CCNL2, PUM3, JMJD1C, ABCC10, MPZL1, POLR1G, ALDH2, CBX3, CARM1, PRMT5, SLC4A1AP, ATAD2, COIL, WDR74, MTUS1, CWF19L1, PSMA3, ERP29, HAT1, TMEM237, FARSB, SRSF3, CPSF7, ABHD14B, CACYBP, WDR43, GNAI2, DSTN, ARL6IP4, PMPCA, ARG1, ECHS1, EML4, DYNC1H1, MCM4, NFX1, BCLAF1, CDCP1, FXR2, ITGB4, GOLM2, CAPG, GFUS, CSTF1, CHAF1B, SSB, USP7, TCP1, CLCN3, ZNF207, PSAP, RBM28, RANBP2, LSM14B, BMS1, SQSTM1, UBLCP1, ARHGAP18, SEC61B, NOL11, PRKAR1A, CORO1C, ERI1, AHNAK2, PRPF3, GDI1, ERP44, SAAL1, PHRF1, PGM1, RPL38, SEC16A, RNH1, ST14, NASP, CLP1, R3HCC1, LUC7L3, DNAJA1, SPINT1, CAP1, AIMP1, MRPL39, DCTN5, TOP3B, CTNNBL1, CTPS1, SLC38A2, FBXW11, RANBP9, SERPINH1, LBR, ABCB6, CKAP4, GALK1, POLDIP2, NEMF, ARCN1, CYFIP1, NOP9, RACGAP1, ZNF609, ARGLU1, RACK1, ABCF3, RRP1B, CRABP2, DDX39B, MTPN, PGM3, ZMYM4, NUCLEOLIN, PXN, MDC1, PKP3, PLAUR, DLAT, RPS6KA5, AP1G1, EVPL, TMA16, RBX1, ACTB, PRNP, PTCD1, RIOX2, DDB2, DTD1, VCP, HSPBP1, YY1, TKT, CASP14, CDC73, XRN2, BZW1, RPL18, SMU1, SPTBN1, OTUD4, DAXX, SND1, ARPC1A, FRG1, ATP5F1C, RPS6KA1, DDX6, CAPN2, ATXN2, CD46, PRKCD, LARP1, S100A14, MAK16, PDIA5, PCMT1, CD44, ANAPC4, THRAP3, CHEK2, EIF3D, OTUD6B, C1QTNF3, EIF4H, PALD1, UPF1, NOP2, RPL23A, CPSF2, NACC1, TMEM132A, SRRM1, SNRNP40, CNBP, AREG, CNDP2, DHX30, DNAJC21, IMPA1, GLO1, PTPRA, TXLNG, FUBP1, RAB14, MTHFD1, YTHDC1, PODXL, KDM1A, TCOF1, PCYT2, RBM19, SYNCRIP, NOL9, SVIL, GOT1, WDR11, PA2G4, MFAP1, NFKB1, MICB, PAAF1, PRPF40A, PRKDC, C1orf35, KLC1, ZNF185, PGK1, AHSA1, EIF2AK2, EXOSC8, VPS35, COPB2, WDR82, XRCC1, AKAP13, DDX18, NKRF, U2AF2, SPTAN1, SLIRP, GAR1, RSL1D1, RPL19, EMG1, BRCC3, SPRY4, SRSF1, GALNT2, SMTN, NSF, PPIL4, ZC3H7B, RBM25, RHOA, NIBAN2, TNPO3, PDE12, RAB4A, LAS1L, RPN1, SPOUT1, PCBP2, CPNE1, MYH10, PSMA5, UBR7, PCNA, NOL6, ITGA6, KTN1, YKT6, RPL13A, PLAA, GSPT1, ARF5, CHD4, GMPS, TM9SF2, NUP205, YWHAH, TBL1XR1, PARK7, CALD1, ATP2C1, RPL36, GMPPB, MRPL37, CPNE3, SOD1, ZMYM1, COPG1, USP5, ALDH1A3, HNRNPF, JUP, RPL6, USO1, LLGL1, HSPA8, UTP20, CAPNS1, LUZP1, ATAD3A, IWS1, PSMB6, TNPO1, DNMT1, VTA1, DHX29, NONO, PSME2, RBM26, NTSR1, G3BP1, ATRX, RAP1B, EIF3B, EML3, SLC25A3, TPM4, PNISR, L3MBTL3, HERC2, HSD17B8, RPL29, MRPL1, TMF1, SNRPD1, PAK2, PEBP1, FAM3C, EIF4A3, CALML5, EPCAM, GGH, PFKL, GTSF1, LAP3, KHDRBS1, RRP9, H4C1, RNF167, RPL35A, GAA, TCEA1, M6PR, NUP188, HADHB, SON, NACA, ACAT1, EBNA1BP2, LASP1, RAB2A, TWF1, GTPBP1, DSP, NSD3, TPP2, SCARB2, DDX47, NUMB, EIF2S1, HNRNPAB, MRPL44, ITGA2, CUL3, BCCIP, CASC3, GMPR2, SYT1, PRKAA1, DDX24, CNN2, AHCY, UBA2, PDIA6, GNL3, AHCTF1, MKI67, KIF21A, L2HGDH, XPNPEP1, RHEB, CELF1, TRAPPC8, TSR1, FASTKD2, USP3, DPYSL2, LSS, RAB18, RAB5C, CKAP2, EEF1G, SNX27, CCDC59, ZC3HAV1, MED20, PSMC4, NDUFA11, IMPDH2, FAM120A, RPS20, PRDX5, KRT19, LSM14A, PPIA, POLR1A, FDXR, UBE2M, LSG1, RLIM, PCYOX1, RPS8, ZNF280D, LNPEP, GIGYF2, BOP1, DHX15, C3orf52, NOC3L, LRWD1, PPM1G, SCAF8, PDP1, G3BP2, TRIM33, PSMA1, NPM1, VDAC3, PTPN11, CAND1, EXOSC1, PYCR2, AARS1, DRG1, WDR55, ENO1, CTBP1, EPHA2, EIF3E, TUBB3, STT3B, ADH5, DNAJC10, CLINT1, ZFYVE16, SLC39A10, TBL2, AFDN, UTP18, DHX36, ZNF24, PRKCSH, BRWD1, NMD3, PHLDB2, PSMD3, FBXO22, TNFRSF10A, GAK, PPAT, SACM1L, RPS6KA3, CDC42, FNBP4, SLK, ECH1, NOL8, CD276, NUP210, GET3, NDUFV1, PTBP1, TRIOBP, RPS18, VASP, EMD, RPP30, U2SURP, ZC3H4, PUM1, NUFIP2, ABCC4, WDR62, RBPJ, RPL4, AP1B1, NUMA1, AVL9, UBAP2, VIRMA, DDX42, VDAC1, MYH9, HNRNPL, YBX3, CLN5, ALYREF, AP2A1, ABCF1, PUS7, GEMIN4, SKIC8, RTN4RL2, SBDS, HSPB1, SF3B2, TAGLN2, PLCB3, NARS1, PAPSS2, SEMA4D, AP2S1, SLC38A5, GPHN, MMS19, PHB2, CARMIL1, CCDC50, TOP1, DNAJB1, SRRT, USP36, TNIK, CTNND1, PCK2, AP3D1, EIF4G2, PIK3R4, ADAM10, CNNM4, VDAC2, PNPT1, DLD, RNMT, ACTR3, WDR3, METAP2, MVP, ACADSB, UGGT1, SUPT16H, VPS13C, SNU13, RBM34, TUT7, SNRNP70, CD2AP, SETD2, POGZ, SLC3A2, MCM6, MACROH2A1, ARFGAP2, TALDO1, TBL3, H3-7, PSMC2, RNPS1, NEK9, GCLM, PRP4K, NOP58, ARHGEF2, S100A9, HNRNPDL, QSER1, LAD1, WDR12, HIRIP3, PYGL, PPME1, RPS19, MED12, C19orf47, ATXN2L, MGA, OSBPL8, SF3B3, GOT2, CDK11B, GNB2, WDR4, AP3B1, LIG1, PRMT3, PTPRK, NFS1, SLU7, UHRF1, GTF2I, EIF2D, GNS, VAMP3, NADK2, APOB, FN1, ATP6V1H, ZC3H11A, TBC1D4, HYOU1, R3HDM2, TASOR2, IQGAP1, RIN1, RRP15, PNP, LGMN, DPP3, OLA1, CLUH, DCXR, FAS, LARP4, KIF5B, CLASRP, TBC1D24, SMC3, PHF3, RPL8, THOC2, CD55, ENOPH1, SMYD5, GNAI3, MAVS, CPSF6, WDR26, CAAP1, DARS1, RRM1, MPZL2, TUBA1B, YWHAQ, PVR, ZNF740, SRSF9, RPS12, CLK2, CDC40, RPL22L1, ADSS2, PFKM, RPS15, CLIC1, CRELD2, TXNDC5, DKC1, DCAF1, PELP1, DSC1, DSC2, DHCR7, ARK2N, THOC3, RPL28, MAP4K4, SETX, CNTNAP1, PLP2, GNL2, RARS1, APEX1, PHGDH, DCD, RAD18, SDF2L1, ESRP2, RPS6, USP47, C8orf33, HSD17B11, PRMT1, TSLIG3B, HADH, SERPINB12, PAF1, USP8, NOAZFP, HARS1, SMARCA5, RPS14, TCF12, SECISBP2L, PRPS2, TPM3, MTDH, MSI2, MBD1, FMR1, RAB35, RAC1, YWHAG, BUB3, PDPR, SPAG9, FOXK2, RPS4X, GSTO1, MRPL28, RMP64, XRCC5, P2RX4, SNX2, CLPTM1L, MYL6, ELAVL1, PTBP3, HNRNPUL2, EPB41L2, SCAF1, CHD3, AGAP3, MAPK1, GOLM1, NAMPT, FAT1, EIF4E, HEATR1, CPD, LIMA1, DEK, GNAI1, SMARCC2, DYNC1I2, SINHCAF, BLMH, EMC1, RAB10, GOLGB1, TES, ACSL5, HM13, HTATSF1, DDX17, NOTCH1, MTHFD1L, AKAP17A, CPSF1, CCNL1, KIF4A, SPTLC2, GTF3C3, RPL31, LYAR, PSMD4, RPS9, FRA10AC1, EDF1, NAT10, TUBB8, NAP1L1, ATP1B3, VAT1, ADSL, KDM4B, ACP2, CHAF1A, CD109, BRAT1, SFPQ, GTF3C1, HSP90AA1, TUBB, CPSF3, NUP98, USP48, PCM1, ZNF714, NUDCD1, RANBP10, SUGT1, RRP12, RAVER1, RPL3, RECQL, MRPS30, KIF23, SLTM, ALDH7A1, TOMM70, ZNF146, WDR33, POLD1, GSS, ITGA3, HSD17B12, RIOK2, RPL32, PDCD11, PSMB7, PMPCB, MARF1, TGM3, PDHB, PSMD13, PFN1, NT5DC1, DCTN1, RPL22, GFPT1, UGDH, MPHOSPH8, UBR4, HCFC1, PPP2R2A, USP11, PPP1R10, SLC25A6, TERF2, ENPP4, URB1, CAPRIN1, AHNAK, RBBP5, PAK1IP1, WDHD1, PPIB, OXCT1, FXR1, CACTIN, DIS3, COPB1, PTCD3, XPC, PTDSS1, ZNF451, RFC4, FKBP5, UTP6, CMTR1, RTF2, NHERF1, VCAN, ASAH1, PRPF4, ACADVL, ZFP91, CLASP1, SLC7A5, HSPA5, SRSF2, RPS5, HDAC1, NSD2, CHAMP1, PSMG1, FASN, UBA1, CCT4, CAPZB, PDLIM7, NUP107, LEO1, DCAF13, TSFM, ZCCHC8, SMARCAD1, MYOF, NCAPG, HNRNPA2B1, SCAF11, CCAR2, VARS1, CS, EFNB2, ATP1A1, XPO1, F11R, DDX10, LTV1, MAP3K7, RAD23B, TFRC, PKP2, UTP23, PALLD, RFC1, RREB1, NOP53, AKR1A1, FLII, RPS24, CENPV, SMC2, EREG, TRIM56, FHL3, BUD31, MRPS18A, NFXL1, RBMX2, SUGP2, PINX1, PSMB4, ADAR, GNL1, RRS1, HNRNPK, MYADM, PRDX6, TRA2A, MLEC, RTKN, ANP32A, ASNS, ATP5F1B, FRAS1, SCRIB, ACTN1, EFNB1, DDX20, FH, ARID4B, DNAJA3, TRIM28, NDRG1, PLRG1, SEC23B, RCC1, HSPA14, HSPA4L, AAAS, ITGAV, HSPA4, FTSJ3, PREB, BAZ1A, DPP9, PKM, RPS3, PAFAH1B3, TXNDC17, DIP2B, PSMC1, BYSL, SUCLG2, SRSF6, KARS1, RBBP4, FBL, HP1BP3, NKTR, RPS15A, MRTO4, WDR59, ING3, RAD21, PARN, SCARB1, DVL2, CLTC, NEDD1, ACOT7, SETD3, MRPL3, PFAS, SIRPA, TXNDC12, CENPC, CMBL, EDC4, LLGL2, MAN2B2, PHC2, ZNF384, RBBP6, FEN1, WDR36, NPEPPS, CCT8, WDFY1, ELOA, LAMP2, UBR1, GTF2F1, CYB5B, MCAT, EIF2B3, RCC1L, PRPF38B, TPP1, SMC1A, SLC39A14, EZR, NSUN2, OAS3, MED14, HK2, EXOSC10, DNAJC9, GNB1, PRDX2, NAA15, SRPRA, RSRC2, GTF2A1, WDR5, PURB, GATAD2A, GATAD2B, BRD2, FBXO2, SNRNP200, FABP5, DSG1, ABRAXAS2, NUDT5, COLGALT1, HSD17B10, CTR9, CHD1, NOP56, TSLIG3A, RPS13, ACTR2, HDAC2, HNRNPH3, THUMPD3, ANKRD17, RBM27, MGAT2, TSN, DNAJA2, ZMYND8, SH3PXD2B, NUP155, PSMD14, MATR3, PRDX3, PHF6, SMN1, KPNA4, CCT3, OXSR1, DDX27, ETFB, GPATCH8, IRF2BPL, ETFA, PRPF19, G6PD, OGT, NAP1L4, F3, HUWE1, PSMA7, H1-0, HNRNPA0, MOV10, SORD, YWHAZ, LAMP1, SYMPK, TRUB1, CORO1B, RPL37A, LGALS1, PAICS, INTS3, BCAM, TLN1, SRP14, OGFR, PREP, PSMA6, SRBD1, PSIP1, WDR1, SLC12A2, CDKN2AIP, NDUFS1, WIPI2, SHC1, HNRNPM, HNRNPA3, GART, OSBP, SUZ12, TP53BP1, KIF11, MT2A, KIF2C, NPTN, ELAC2, CTSD, ATP5F1D, DDX50, TRIP12, PRKAR2A, SRSF10, TASOR, PBK, DAZAP1, AKAP8L, B4GALT3, EIF3A, TRMT1L, QTRT1, TMED2, SRP68, ZFP62, ADGRL1, EIF3H, MCM3, CASK, TOR1AIP1, PDS5A, AKAP9, TMEM106B, RAD50, YWHAB, RBBP7, R3HDM1, DDB1, SORL1, MAGED2, EWSR1, IPO4, DCAF6, TTLL12, LAMC1, HMGB2, SARNP, PSMC6, ARHGAP29, SNTB2, TRIM25, USP39, YWHAE, PLPBP, DCBLD2, ADAM17, IGF2BP2, SHTN1, SF1, ANXA3, FTO, SMCHD1, CAT, CTSB, RPS2, FUS, IL18, FLNC, C1orf174, HPRT1, SAFB, ARPC2, PSMD12, GTPBP4, APP, MRPS31, DDX56, HSD17B4, CEP131, CIAO1, GAPDH, GAPVD1, CCT7, TUT4, LRBA, TRIP10, SLC5A6, TAF2, SEC13, NUBP2, PSMB1, HNRNPU, BLTP3B, LMNB2, MEPCE, SLC4A7, PUF60, CAST, SETD7, USP10, SPAG5, MDH1, LARS1, OAT, ILF3, RBM39, EIF3L, GSTP1, RPS28, RFC3, NUDC, PPIG, SRSF7, FERMT2, PRCP, NCAPH, ECE1, SYNE2, PPAN, PITHD1, PRRC2A, RPL17, TXNL1, SHMT2, DDX54, CALR, GPC4, ILKAP, GTF3C5, GLG1, TPI1, TM9SF4, CSTF3, ABHD10, VPS13D, RPA2, ESRP1, RPS16, LSM2, PROCR, CPT1A, CDH3, DBN1, DDX52, PAPSS1, HNRNPR, KIAA1671, KITLG, DDX41, MORC3, ACTN4, NOC4L, KRI1, NXN, TLE3, SPTLC1, ITPRID2, COTL1, PLIN3, TMED10, EFTUD2, VPS26A, TUFM, BIRC6, SEC23IP, NOB1, PSMC5, EIF2S2, CLU, SUCLG1, FARSA, VCPIP1, CCT5, NXF1, YBX1, CKAP5, MET, PSMC3, NMT1, UPF2, ZC3H14, WDR46, PIAS2, ACTG1, DHX16, KIF1B, HMGN5, CIRBP, GPRC5A, WDR70, IK, SLC7A6, RPA1, TRIM72, IDH1, LEMD3, USP24, STRAP, TMED7, SEC62, SART1, SLC7A1, EXOSC9, DNAJC11, SEC23A, SMS, SLC1A5, SHMT1, EEF1A2, IPO5, TUBB6, DDX39A, DHX8, THUMPD1, ZNF622, KRT18, CDC5L, CENPB, KHSRP, ZNF143, YLPM1, LRPPRC, WDR37, MYBBP1A, RRAS2
